Source: Rummagene, which extracts columns of genes from supplementary tables. Genes are given as human symbols even where the study used another organism, and not in the table's order.

Genes (9): ADIPOQ, ADIPOR1, ADIPOR2, GHRHR, IGF1, IGFBP3, IRS1, IRS2, PPARG
Column: srep14126.nxml--Gene
Caption: Hardy-Weinberg Equilibrium (HWE), and the unfavorable allele as indicated by literature are shown in **Table 1**  Minor allele and genotype frequencies of single nucleotide polymorphisms in genes related to the IGF pathway in subcohort members from the Netherlands Cohort Study (1986–2002)aIGF1IGFBP3IRS1IRS2GHRHRPPARGADIPOQADIPOR1ADIPOR2

Paper: PMC4585376
